Paper: PMC12024875
Source: Rummagene, which extracts columns of genes from supplementary tables. Genes are given as human symbols even where the study used another organism, and not in the table's order.

Column: biomedicines-13-00857.nxml-Table_2-CAR_Target
Genes (10): CD19 CD274 CD33 CD5 CD7 CD70 IL3RA MUC1 TACSTD2 TNFRSF17
